Source: Rummagene, which extracts columns of genes from supplementary tables. Genes are given as human symbols even where the study used another organism, and not in the table's order.

Genes (18): KDR, FGFR2, FREM1, SOX2, BMP7, BMP4, BMPR2, FGF9, SOX9, GDNF, ROBO1, WNT5A, WNT7B, NDST1, FGF2, FGFR3, SCGB1A1, ZFPM2
Column: cells-10-02987.nxml--Congenital_Lung_Disease
Caption: both the epithelial and mesenchymal compartments that, altogether, contribute to the abnormal lung phenotype. **Table 2**  Summary of the molecular players impaired in congenital lung diseasesIntegrin-PDGF-BBFABP-7HOXB5fgf7fgf10ptc1ElastinRARSTRA6MidkineFGF10FGF2FGF7FGF18FGFR2FGFR3WNT2WNT5AGATA6GATA4NR2F2WT1MYRFGLIKIF7PBX1SLIT3ROBO1FRAS1FREM2miR-200b

Genes (22): ROBO1, WT1, WNT5A, GLI1, MYRF, KIF7, FGF10, GATA6, WNT2, FGFR3, HOXB5, PBX1, FGF18, FGF2, GATA4, STRA6, NR2F2, SLIT3, FGFR2, FRAS1, FREM2, FGF7
Column: cells-10-02987.nxml--Altered_Epithelial

Paper: PMC8616556
